Gene lists read by software from the paper's tables and supplementary files (Rummagene). Names were converted to human gene symbols, whatever the organism studied; row order is not kept.

Genes (69): ZNF891 RCAN1 KLHDC8B CELSR3 HERC6 ZNF268 MOSPD3 ZAN PSMB1 EPHB4 ANKLE2 IP6K2 CHFR GOLGA3 PCYOX1 SVEP1 NFIB ZNF84 DALRD3 LAMB2 AGFG2 ATP6V1C2 ST8SIA2 ANK3 PDIA6 RNF145 GNB2 PRKAR2A TGFA RHOBTB1 CLIC6 QARS1 CDK1 TIMCC TXN PPM1K ZNF804B KCNE1 ACHE SRRT SLCO3A1 TFR2 ARIH2 ACTL6B IMPDH2 IHO1 SLC12A9 RUNX1 EPO ABCG2 C2orf42 PKD2 SLC25A20 POLE QRICH1 UFSP1 PALM2AKAP2 GIGYF1 CCDC71 TXNDC8 HERC5 CXCL12 CIMIP7 SYT10 NCKIPSD FAM174B TLE3 CALN1 EHBP1
Column: 41598_2021_94994_MOESM6_ESM.xlsx-extracted-Unnamed_17
Caption: Supplementary Information 1

Paper: PMC8346538
